Paper: PMC5053100
Source: Rummagene, which extracts columns of genes from supplementary tables. Genes are given as human symbols even where the study used another organism, and not in the table's order.

Column: v1.xml-Table_1-Gene_Symbol
Genes (19): ABCC3 ASNS BTG1 CHAC1 CSTA DDIT4 LURAP1L NIBAN1 NRP1 PCK2 SERPINE1 SESN2 SLC6A9 SLC7A11 SLFN5 SPX STC2 TCP11L2 UPP1

Column: v1.xml-Table_2-Gene_Symbol
Genes (18): ACAT2 ADAM21 CCNE2 CENPI CLSPN DHRS2 DLGAP5 H2AC4 H2BC14 H3C12 HMGCS1 INSIG1 KIF11 PLA2G4A SACK1D SHCBP1 STARD4 SYTL2
